Paper: PMC7262600 (part 1 of 3)
Gene lists read by software from the paper's tables and supplementary files (Rummagene). Names were converted to human gene symbols, whatever the organism studied; row order is not kept.

Column: mmc6.xlsx-Target_genes-Unnamed_1
Caption: RUNX1 targets that lost RUNX1 binding upon induction were RUNX1-ETO target genes, as well (**Data S5**)  Data S5. List of Up- and Downregulated RUNX1-ETO and RUNX1 Target Genes, Related to Figures 4B, S3E, and S3F
Genes (207): ACVR1B SFN PLOD1 MDK HSPG2 MXRA8 TGFBR2 MFGE8 MVB12A AEBP1 SLC25A23 FAM131A PLCG1 CTSB NECTIN2 CDKN1A PKN1 CAPN12 NEO1 FZD7 DIPK1B ATG2A CTTN MAPK3 ZNF580 PGAP6 SERPING1 RGL1 SERTAD1 PHLDB1 SOX7 MAP1LC3A JUP EGR2 TIPE3 STUB1 PGLS DLGAP4 ANXA2 LTBR SLC5A10 LRP10 LRRC8A HSPB1 CD83 P2RX4 IGSF8 EPHX1 NATD1 IRF2BP1 CSTB COL6A1 CORO1B PIM3 SPTBN1 RASSF8 BSG SMARCA1 RUNX1T1 PITPNM1 TESK2 EVC NUDT16L1 DBN1 ACTG1 CACFD1 HMG20B COL9A2 NRN1 FLT1 PLEKHB1 BMF SHF CPTP DEPP1 KCTD17 C8orf58 ID3 NCKAP5L ICAM1 FMNL2 SMARCD3 AHRR GNG12 MARCKSL1 GRINA TMEM134 MXD4 FAM171A2 GSN FLNB SLC27A1 P2RX7 PPDPF RNF213 MYO1C SEMA4B RASIP1 NECAP2 CIC NPTX1 LIN7B CDC42BPB FCGR1A SGSH TNRC18 PHLDA1 NPDC1 NUCB1 ULK1 PXDN SLC7A10 CYP1A1 BCL6 NLRP1 ARHGDIA MAP3K11 GPX4 NR4A1 SIDT2 REXO1 BCL6B HELZ2 SPTAN1 AGPAT2 MINK1 MAP4 MAP4K2 UCKL1 STRN4 SGK1 RHOC PLCD1 BCL7C HLX ICAM2 JUN PIP5K1C MAP2K2 AP1B1 PDGFRA TUBB6 KDELR1 C3orf18 NDRG1 CCDC85A MED25 MGRN1 TMEM120A GUK1 PLTP RAB35 GLDC TMEM45B GADD45G ITGA9 LMF1 ATP6V0C BAIAP3 GNB2 ASAP3 CDC34 NCK2 RCAN2 NUMA1 FOSL2 CES4A KLC2 SOD2 MX1 ITGAV EGR1 TRIOBP MFAP2 RGS12 KLHL23 ACADVL YPEL3 MAPK8IP3 ZFP36 FAM222B EPS8 KDM6B VAT1 TUBB3 TIMP2 CLSTN1 DAPK1 MEGF8 GNG11 UBALD1 SEMA6C FOXP4 FAM89B GPX1 AP2A2 CREB3L1 NFKB2 SHISA5 GIPC1 TBC1D16 ALKBH7 KIAA0040 MYOF CTSC PLD3 SLC9A1

Column: mmc6.xlsx-Target_genes-Unnamed_4
Genes (152): CCNE2 FST CXCL2 GATM SULF2 NAE1 C5orf34 HMGB3 DHFR RPL22L1 SFR1 FANCB KIF11 ZWINT CDC7 CD300A PRIM1 SKA3 PPIH LSM5 DSCC1 ADCY7 PSMG1 INSIG2 PARPBP TUBA4A KIF14 AP1S2 CEP70 PLAC8 HMGB1 AP5M1 ZNF239 ALOX5AP OIP5 H4C1 MYB CCDC169 TPM1 ZDHHC13 CATSPER1 UGGT2 RGS5 SLA ESCO2 METTL21A RNASEH2B TGDS IFT25 TNFSF10 ITGAM SNRPG CENPU PTX3 SLCO4C1 KIT FANCI WT1 FRA10AC1 ITGA4 MED31 SLC31A2 SASS6 RNASE2 SKA1 ACTR6 PPM1K SUGT1 FBXO43 CLEC11A OMA1 HPF1 METTL5 POLE2 DEK MPHOSPH6 MNS1 ZFP36L2 TTC32 RMI2 CNIH1 LIF S100A4 G2E3 LSM3 OTULIN EEIG2 PTTG1 RBPJ NDC1 ASNS CMC1 NFYB OSM H4C5 PIGW CYCS CYP1B1 LMNB1 ZNF302 ZBED8 CCDC15 MRPS18C GINS4 IDI1 CKAP2L PFDN4 CRLS1 E2F8 PSAT1 PRF1 SGO1 OPN3 ECT2 CKLF ATP10D FBXO4 CKAP2 HSPA4L CXCL3 CKS2 NEIL3 BUB1 SPIN4 RBIS MSMO1 HCST CEP55 AQP3 GCSAML EFHC2 XRCC2 RFXAP BNIP3 DEPDC1B ID2 TIMM17A DUSP10 EXO1 DNAH14 GPAT3 HELLS GGH SGO2 FABP5 GDPD1 CNRIP1 TFRC ANKRD18B RFESD B3GNT5 RRM2

Column: mmc6.xlsx-Target_genes-Unnamed_8
Genes (135): NPTX1 RELB DLGAP4 AHR MED25 PLEKHG2 CLPP CIC GAA CLSTN1 MSRA FAM222B ZNF219 EEF2 HELZ2 NDRG1 SGSH SHISA5 BCL6B H1-2 KDM6B SERPINB9 SLC25A23 AP2A2 PIM3 BCL6 MAPK8IP3 GNB2 HSPB1 GSN FLT1 SOCS2 CDKN1A PLEKHB1 BMF PAFAH1B3 NUMA1 MINK1 STRN4 ATG2A ACTG1 SLC27A1 GUK1 CTSB ATP6V0C RAB35 NATD1 FKBP8 CACFD1 FCGR1A TIMP2 SLC9A1 SOD2 SNAPC2 GPX1 RGL1 MAP4 MVB12A ID3 NUCB1 SPTAN1 SGK1 HYAL2 MNMIP1 FCGRT EPS8 COL9A2 HSF1 RAB5C RASIP1 LRRC8A NUDT16L1 TESK2 RAVER1 PHLDA1 SPATA2L NFKB2 ZFP36 SOX7 KCTD17 FOSL2 TMEM134 SERTAD1 TIPE3 AP2A1 TYMP ECHDC3 PLTP TNRC18 REXO1 MGRN1 VPS9D1 LMF1 MAP1LC3A YPEL3 CD83 SASH1 LRP10 ARHGDIA CDC42BPB SLC7A10 BSG RRAS SHF RGS12 CDC34 NRN1 TMEM115 HMG20B EGR1 PML SNX15 MEGF8 MAP2K2 JUP P2RX4 PGAP6 RPS2 PPDPF ALKBH7 ACADVL CORO1B ULK1 GLDC ITGAV MXD4 GPX4 SFN DBN1 ICAM1 FAM89B PLCD1 CTSC CTTN NECTIN2

Column: mmc6.xlsx-Target_genes-Unnamed_11
Genes (172): TFRC CKAP2L INSIG2 ECT2 SGO2 LGALS12 GYPB TPRKB CEP70 RAD54L CYP1B1 CEP55 SPIN4 FST ANKRD18B KIF11 HMGB1 PTTG1 ZGRF1 PLAC8 HEMGN DUSP10 FANCB SLCO4C1 PARPBP RUMY2 ALOX5AP RBPJ CDC25C NAE1 RFESD EXOSC8 ADCY7 C4orf46 OMA1 CENPF GDPD1 HELLS EMB B3GNT5 SKA3 H4C3 HMGCS1 ESCO2 MSMO1 FBXO43 METTL21A PBK RACGAP1 CENPI ZNF563 ATP5MC1 CNIH1 HCST GGH RIDA SLC31A2 NKG7 CYCS EEIG2 GLMN SLC48A1 ITGB3BP SASS6 RAD51AP1 NDUFA5 SGO1 H4C2 ZFP36L2 TOP2A CCDC15 DHFR IDI1 MAD2L1 CENPE LMNB1 PPM1K SNRPG ZNF695 PCNA NEIL3 KIF14 SMC2 HPF1 G2E3 MNS1 PTPN22 MED31 OTULIN CENPU DEPDC1B SFR1 MRPS18C DNAH14 BLM PSMG1 RPL22L1 PPIH SNRPE H4C5 HSPA4L RHEBL1 PSAT1 GAR1 GPAT3 E2F8 KIT LSM5 UGGT2 BUB1 SLA CD300A ITGA4 ZDHHC13 BORA AP1S2 PLK4 SKA2 TPM1 GCSAML BNIP3 RMI2 DIPK2A PTX3 DEK CLEC11A HMGB3 IGFBP7 CARHSP1 CAMK1 ZNF239 ZNF302 POC1B-GALNT4 RUMY3 ACTR6 HAT1 FBXO4 LMO4 C5orf34 ATP10D CRLS1 OPN3 CXCL2 RGS5 PRF1 ZBED11 KIF20B TTC32 ITGAM H2BC17 RBIS ATAD5 BUB1B MAGOHB MPHOSPH6 LSM3 CKAP2 RNASE2 FANCI TNFSF10 H4C1 TIMM17A XRCC2 NCAPG IFT25 H2AC12 SUGT1 EFHC2 RUMY1 SULF2 GINS4 ID2

Column: mmc6.xlsx-Target_genes-Unnamed_15
Genes (17): MAP2K2 GNB2 TIPE3 GUK1 RRAS CTTN NPTX1 SASH1 PLCD1 IGF2R NFKB2 ICAM1 EPS8 BMF TMEM115 SNAPC2 AP2A2

Column: mmc6.xlsx-Target_genes-Unnamed_18
Genes (21): ZNF302 HCST ZBED11 ADCY7 MPHOSPH6 MRPS18C MSMO1 RBPJ RGS5 BNIP3 CNIH1 PTPN22 TNFSF10 IDI1 TFRC TIMM17A HMGCS1 CLEC11A GGH AP1S2 CKAP2

Column: mmc6.xlsx-Target_genes-Unnamed_22
Genes (92): TMEM134 PLTP MEGF8 NECTIN2 NRN1 NUCB1 PHLDA1 SPTAN1 FLT1 ZFP36 PIM3 JUP FAM222B SERTAD1 CDC42BPB FAM89B REXO1 P2RX4 KDM6B SFN ATG2A DLGAP4 TESK2 BCL6B SOD2 SGK1 RGS12 GPX4 STRN4 PPDPF MAP4 NUMA1 SGSH ULK1 SLC27A1 ACADVL SOX7 ITGAV COL9A2 MAPK8IP3 LRRC8A RGL1 GPX1 MXD4 CTSC CLSTN1 HELZ2 GLDC TIMP2 HMG20B CACFD1 ACTG1 PLEKHB1 MAP1LC3A NUDT16L1 SHISA5 NDRG1 BCL6 KCTD17 FCGR1A LRP10 CDKN1A CIC MINK1 NATD1 BSG CD83 ALKBH7 DBN1 HSPB1 ID3 SHF ARHGDIA TNRC18 YPEL3 SLC7A10 EGR1 MVB12A RASIP1 ATP6V0C FOSL2 MED25 CTSB PGAP6 SLC25A23 GSN LMF1 CDC34 RAB35 MGRN1 CORO1B SLC9A1

Column: mmc6.xlsx-Target_genes-Unnamed_25
Genes (96): NAE1 PTTG1 OMA1 ATP10D OTULIN CRLS1 DEK KIT HMGB1 RBIS ESCO2 DUSP10 CXCL2 PSMG1 RNASE2 PSAT1 CYP1B1 SLC31A2 HELLS ACTR6 H4C5 PARPBP RMI2 B3GNT5 MNS1 H4C1 INSIG2 UGGT2 ANKRD18B METTL21A CENPU FANCI FANCB ALOX5AP SPIN4 RPL22L1 HSPA4L CEP70 BUB1 HPF1 NEIL3 OPN3 KIF14 ZFP36L2 IFT25 ZNF239 G2E3 SNRPG SLCO4C1 LMNB1 FBXO4 LSM5 DEPDC1B MED31 PPM1K PTX3 ID2 SLA ITGAM PRF1 CCDC15 SFR1 KIF11 C5orf34 FST ECT2 EEIG2 GDPD1 SKA3 SGO1 XRCC2 CKAP2L SUGT1 E2F8 HMGB3 SASS6 CYCS GCSAML CEP55 EFHC2 DHFR GPAT3 CD300A TTC32 GINS4 PPIH DNAH14 PLAC8 FBXO43 SULF2 LSM3 TPM1 ITGA4 RFESD SGO2 ZDHHC13

Column: mmc7.xlsx-Early_Erythroid-Early_Erythroid
Caption: cell populations based on expression of known lineage marker genes (Figure 6A; Figures S4A–S4C; **Data S6**)  Data S6. List of Marker Genes Used to Classify Single-Cell Populations, Related to Figures 6B and S4B
Genes (24): HBE1 IFI27 DLK1 ISG15 GNG11 PPBP IFITM3 S100A8 MYL12A PRG2 IFI6 FERMT3 CLC TREML1 TXNIP B2M ICAM2 GP9 IFITM1 PF4 RAP1B ITM2B ENO1 PF4V1

Column: mmc7.xlsx-Erythroid-Erythroid
Genes (24): LAPTM5 PLSCR1 IFIT3 USF2 CD52 IFITM3 UBE2L6 IFI27 IRF7 IFI16 S100A9 HBG2 VIM IFIT1 SAMSN1 B2M CLC PRG2 EPSTI1 S100A8 BST2 IFI6 CMPK2 ISG15

Column: mmc7.xlsx-Eosinophil_progenitor-Eosinophil_progenitor
Genes (212): RPL36A PCLAF VAMP5 PTTG1IP LGALS1 CD300A AP1S2 RHEX SLC16A3 EEF1B2 TYROBP BSG TUBA1A FCER1G HBD ID2 HLA-B ITM2A CAMK1 NFATC3 PARVG ITGA2B LTB CRIP1 EBP PTP4A2 CSTB RBX1 FHL2 LCP1 TPM1 PRSS57 GPX3 AKAP12 OSM IFI16 IFIT3 PHLDA1 HCFC1R1 HVCN1 LIF CTTNBP2 LSP1 TESC LTA4H PHPT1 GSTM3 SPTBN1 IGFBP7 CKAP4 EID1 APEX1 CSF2RB SLC50A1 B2M H4C3 LSM4 ARL6IP5 TSPO G6PD CKLF EGFL7 VPS53 GATA2 PRMT7 CST7 LY6E EXD3 NDFIP2 HLA-A CD63 S100A6 HSPB1 TAGLN2 RAB33A GPR65 HLA-C SFXN1 RHOC TMEM176B MS4A3 BNIP3L HPGD CLC TYMS PTPRE LST1 RAC2 PNRC1 PSME1 NME4 DDX5 STXBP2 IFITM3 RTN4 CTSC HMGB2 ZNF580 CMPK2 QPRT SUPT4H1 CEBPE ARLN METTL9 EIF2AK2 CPA3 TPI1 PILRA ABHD5 PLIN2 CD52 CNN2 GPX4 ARRB2 SELPLG SYTL1 CENPF LDHA C5AR1 CHMP5 CEBPB PEBP1 FST TNFAIP8 HDC IRF7 IFI6 GLIPR2 BEX3 CAPG CYP11A1 HNRNPDL ITGB2 PPP1R14A BST2 CD99 ATP1B3 SOCS1 SEPTIN6 HSD17B12 INKA1 H2AZ1 CKB TMEM176A CCDC85B FSCN1 MGST1 MKI67 PAPSS1 RFLNB PFN1 ERCC1 PPDPF LTC4S AIF1 ATP6V1G1 S100A11 PLSCR1 PRG2 SAMSN1 STXBP5 H2BC12 ISG15 APOE ENO1 DDIT4 MT-ND1 RASSF2 LMO4 PLP2 PTGS1 STMN1 EVI2A TNFRSF18 PRNP REEP5 MAGED2 PDCD4 C3AR1 SOX4 CR1 EIF4A2 GRK6 TPM4 TNFRSF4 LAPTM5 OPN3 IFITM2 GNG11 SPINK4 MIF PIH1D1 C1orf162 PTTG1 SHISA5 PRDX4 TXNIP CCND3 SVIP ALOX5AP VSIR OAS1 CORO1B PAFAH1B3 PGD HHEX ST3GAL4 SRGN NKG7 UBE2L6 RAB27A HMGB3

Column: mmc7.xlsx-5-Dox_enriched-5-Dox_enriched
Genes (593): NABP1 TAGLN2 HDAC1 MCRIP1 MARCKSL1 GP9 PLSCR1 LAT SOX7 C12orf57 WDR1 ATP5F1E ARHGDIB GDF3 CYTH2 CMTM3 MAX VSIR CCND3 UBE2R2 IFIT1 LSM3 ISG20 EVA1B MYL6B UBE2S CEMIP2 NPM3 ITGA2B ZFP36 SNRPB MKI67 PTOV1 YIPF3 TLN1 LTC4S RNF167 CREM SLC48A1 SDF2L1 MYL9 CPA3 RAB24 ARPC1B GLRX5 TYMP ARMCX3 PKM UQCRH MRPL28 MRPL9 SRP14 SLC2A3 NRGN GPR85 BNIP3L TXNIP RNF181 LMBR1L RPS17 UBE2L6 DDAH2 FTH1 EID1 NUCLEOLIN DUT CLU BAZ2B PDCD4 BPTF MTURN MYL12B H2BC5 TMSB10 IFI35 TUBA1B RRAS PPFIBP1 PFN1 CTSC MYLK ICAM2 HYAL2 H3-3B GATA2 IFITM3 IGFBP4 AP1S1 MYCBP2 S100A4 THOC7 PTPN6 ITGA4 SLC7A5 TOMM5 TFRC NDUFS5 EVI2A HLA-E MAP4K4 RNF213 RABAC1 BLVRB CD300A NDFIP1 SLC75A1 SPN IRF9 TYROBP UBE2T SOCS2 ZNF581 LDOC1 DHRS9 OPTN NTAN1 CAST SHISA5 CSTB PSTPIP2 MAPK13 WDR13 H4C3 TRIM24 IFITM1 CCNG1 CD52 RPL37A SNRPD1 UBE2L3 PLAC8 FADS2 CDKN3 DHFR GUK1 NHP2 MRPS6 CTSS GABARAPL2 AAMDC LTBP1 WFDC1 CD53 GNG2 SUSD3 PAFAH1B3 PTMA RHBDD2 DTYMK CYSTM1 HMGB3 MAP1LC3A ATP5MC1 PLEKHA4 LSM5 PFDN5 GPX4 EIF1 BIRC5 HACD3 MGST3 SERPINE2 TK1 SLC50A1 S100A6 NQO1 HMGB1 PCNA C19orf53 KLF6 LYL1 ZWINT CFAP210 CFH SNRPG IFI16 CNRIP1 MRPS26 TMED4 ANP32B IFI6 FHL2 CLEC11A TALDO1 PRG2 FYB1 EIF2AK2 HCFC1R1 ABCC4 ACADVL EIF5 SNX6 DRAP1 TEAD2 LMNA RAB27B CYP1A1 FBL S100A8 EEF1B2 SVIP ZFP36L2 ARG2 KCNH2 RAB33A CORO1A FADS1 FAM241A DNAJC9 NFKBIA PIM1 GFI1B DDIT4 BEX4 KHDRBS1 HSPD1 TRIB3 ECSCR H2AZ1 TYMS GTF3A PLEK SPATC1L ATP6V1G1 RAB13 EVI2B LEPROTL1 HLA-C RPL22L1 NECAP2 ID2 RAMP2 CDKAL1 OAS1 CD99 QPRT ZBTB16 AHR TUBB1 TM7SF2 FKBP8 CKS2 NPDC1 TGFBR2 RPS8 RBM3 PDLIM1 ATP1B3 RGS10 PHLDA1 CD37 COX5A PNRC1 CLSPN TNNT1 ACTG1 OPN3 FASN SOCS1 MYBL2 C1QBP TRAPPC1 ARMCX6 SMIM1 HES6 MRAP2 SDCBP CDK1 SIL1 MZT2B TAP1 JAK1 SELP GYPC H1-2 PRKAR1A SP110 CORO1B SLC40A1 LAMTOR1 PPP1R14A PGRMC1 PCLAF LY6H TCEAL8 SRM LGALS3 ABCC3 PLIN2 DOK2 ICAM4 GCSAML RAC3 NUCKS1 SELPLG PAPSS1 NKIRAS2 PA2G4 LAMTOR5 CAVIN2 NDUFS6 KRT18 ARLN SAMSN1 GABARAP SELENOM SPTAN1 CALCRL CLC PRSS57 ERCC1 GRN PPIF TCEAL9 IFITM2 FSCN1 HLA-B SERPINB9 PIK3IP1 CARD8 SPI1 SLC16A3 DMTN FABP5 H2AJ IFI27L2 MYCT1 PIM2 NCF4 YPEL5 PHF19 UBC CXXC5 DIAPH1 TNFRSF4 CFL1 STMN1 NFE2L2 MYH9 NUDT1 ARRB2 GNA15 SUMO2 SELENOT EMC10 MFGE8 YWHAQ EDF1 PLP2 TUBA4A PAFAH1B2 NDUFV2 RAN ATP6V1B2 SH3BGRL3 APRT YDJC KDELR1 IFI44L RANBP1 ARPC3 ZG16B IL2RG NDUFS4 TUBA1C SLIRP SOX4 RAC1 TAOK3 ARPC5L GNG11 LAT2 CENPF GMPR INSIG1 ABI2 TUSC3 HNRNPD ADD3 RPS16 NME1 HOXB2 SLC39A3 BIN2 PRELID1 CMTM5 TSTD1 TMBIM6 TGIF1 RAB2A HLA-A ANXA6 MYC NICOL1 GYPB KLF1 ISCU HSP90AA1 MAGED2 PTTG1 MX1 SERPINB1 CENPW OAZ1 LAPTM4B RPSA2 NECTIN2 TXNL4A CARD19 NFE2 BBX HIGD2A HLA-DRB1 NDRG2 YBX3 YTHDF2 TUBB6 FTL ACAT2 DEK ZNF580 VAT1 SSBP2 ARHGDIA BSG HSPE1 RPS6 DECR1 PRDX6 ARL6IP5 SOD1 CKS1B NDUFAF8 CLDND1 RPS21 LAPTM4A IFI27 CD84 RPSA RNF7 OR1J2 TOP2A NUSAP1 HBD SPTBN1 FCER1G RPL35 SEC62 CD79B BCL6B DDX5 TESC TUBA1A GBP2 PLD3 LSM7 TSC22D1 NAA38 UCHL1 PTGS1 TIMP3 SLC43A3 DYNC1I2 AP1S2 WSB1 FKBP1B AKAP12 H2BC12 SNRNP25 MYL4 APOE CCNA2 EGFL7 AIF1 PPIH PARP1 AURKB LCP1 TMEM40 SDCCAG8 CD63 CASP4 CAMK1 LDHA PPA1 VAMP5 TPM1 FERMT3 LAPTM5 DCTPP1 GRK6 IFIT3 GATA1 GIMAP2 CMIP S100P GGCT MIIP LST1 HNRNPDL F13A1 B2M RTL8C TMIGD2 ZNF428 HPCAL1 LAGE3 RAC2 C5orf15 SNRPF CDKN1A ANXA1 TMEM59 NDUFV3 EIF4EBP1 TLE5 PRDX1 LPAR6 BTG1 SELENOH CYC1 SNRPE IGFBP7 BEX3 CENPV TMEM273 RPL4 TFPI ST13 HMGN2 HDDC2 MAD2L1 RFLNB DCXR CD82 IRF7 RELB CDKN2D GSTM3 SERPINH1 UBE2C CSF2RB TPX2 RALA HSPB1 CNN2 PROCR SAT2 TSPO ODC1 AP2S1 HCST DENND10 KCNK17 SYNGR1 CALM2 TRIM58 SHFL RBMS1 ANXA2 CTNNA1 ANKRD12 SELENOP ARF5 PIM3 TGFB1 MTCH1 TAPBP LSM4 ESD TMEM98 AKAP19 CYCS HHEX TM4SF1 LIMD2 OAZ2 ISG15 ACTN1 FKBP1A HSD17B11 AIP BST2 RPL5 NONO HDC HMGB2 EIF4A2 VIM MYL6 RUFY1 PPDPF HMGA1

Column: mmc7.xlsx-CD34-CD34_Myeloid
Genes (12): S100A9 LST1 IFI6 GNG11 IFI27 S100A8 CLC B3GNT5 CEBPD ISG15 HSPB1 PRG2

Column: mmc7.xlsx-GMP-like-GMP-like
Genes (140): SDF2L1 RAB13 RAB32 BBLN TKT CENPF ERCC1 PHF19 HSP90B1 CTSG TMEM45B CSTB ALOX5AP NDUFA13 PLP2 NCAPD2 ANXA2 RPS21 HMGB2 CEBPB APOE IGFBP7 CNN2 IL1RAP HCFC1R1 IFI27L2 MYL6 TPI1 GTF3C6 H2BC12 ARHGDIB RPL5 EEF1B2 RASGRP2 CST7 UBE2C LSM4 FKBP1A SKP1 COX7A2 CENPW NUSAP1 NFE2 TMSB10 FADS1 ATP6V1G1 RNASE2 TSTD1 RPS2 ANXA1 TXN HRH2 LYST HMGB3 MSRB1 ACTG1 AP2S1 PLAC8 SELPLG FLNA BRI3 BSG CCND3 MS4A3 CDT1 FCGRT GABARAPL2 TOP2A PTTG1 HLA-C CDA LGALS3 H2AZ2 H3-3B ATP6V0E1 HBD GPX4 MKI67 TUSC3 DHFR STING1 RBM3 FTL C19orf53 PCLAF TSPO BST2 PRR11 TMEM91 CDK1 RAC1 VSIR EIF1 ISG15 MZT2B B2M SRGN NDUFB7 SRP14 SLPI HLA-B TAGLN2 CALR MRPS6 TYMS ANP32B NKG7 LST1 MPO CTSC LDHA ARPC5L RAB7A RFLNB LAPTM5 EMP3 CLC MIEN1 RRM2 UQCR11 ARLN WDR83OS CD53 DUT NDUFV2 ENO1 ZFP36L2 PLIN2 RPSA FCN1 IFI6 DEK H4C3 CKLF MANF GSTM3 LYZ SLC5A3 CYBB MCL1

Column: mmc7.xlsx-Monocytes-Monocytes
Genes (137): RPS12 S100A11 FUCA1 HMGB3 CD52 HLA-B CD63 EDF1 ELOB CD48 ARHGDIB NFKBIA COX17 VSIR FCER1G COXFA4L3 RPLP2 ACP5 PILRA FCGR2A MS4A7 PTAFR C1QA IFI6 C1QC LCP1 B2M FIS1 CTSB SLC5A3 PLA2G7 FTH1 PPDPF NPC2 ASGR2 TSPO CHI3L1 PTPRE CCL13 EEF1A1 ANXA1 LY86 PRG2 LILRB2 AIF1 TESC PLAUR NKG7 TYROBP GNA15 AKR1B1 CST3 PTMA TXN BDH1 LACC1 TPI1 SLCO2B1 COX5B CTSZ MMP14 PARVG JAML UQCR11 ISG15 LGALS1 CSF1R IL7R TNFRSF1B S100A9 QPRT C1QB MIF HLA-C S100A8 ARRB2 LDHA LAPTM5 RPL23A RGL1 NDUFA7 CYP1B1 HLA-A MS4A6A S100A6 ACADVL CDKN1A NINJ1 EMC4 COX20 LST1 LY6E COX7B NDUFA13 MAFB BLVRB CEBPB MOB3B HNRNPA1 COX8A CTSD MMP9 ADD3 PHPT1 TSTD1 NDUFB9 CYBB HNRNPDL MAF SOD2 SELPLG TMIGD3 EIF1 BRI3 PRKCD RPL36 ENO1 S100B TIMM8B IER3 RPL35 C19orf53 MRC1 C1orf162 AP1S2 CD68 FTL ITGB2 NUP214 GRN HSPB1 CAPG GPR85 FCN1 RNASET2 ARMH1 PDXK

Column: mmc7.xlsx-Eosinophil-Eosinophil
Genes (95): RPS17 CSTB DYNLRB1 REEP5 HMGA1 PLAC8 HBD CD37 GPX1 LTC4S ELOB PF4 BNIP3L VAMP5 PRSS57 GPX4 SRGN MRPS6 RPSA2 ATP6V0C ZFP36L2 TPI1 EEF1G LST1 ISG15 CAPG ITGA4 HYAL2 IGFBP7 CD63 EVI2B IFI27L2 HSPB1 IFI6 RPL7A ARLN GABARAPL2 ACTB HSP90B1 PLIN2 EEF1B2 RNASE2 PIH1D1 RPS2 ATP6V1G1 CTSC TARP RFLNB ITGB2 KCNH2 TMSB4X SHISA5 CAP1 ACTG1 CALR H2BC12 RPS29 EIF1 SAMSN1 GNA15 SMS ALAS1 CANX IFI16 RAC1 VSIR S100P P4HB SLC2A3 NKG7 PPIB NDUFV2 TNNT1 SUMO2 CRELD2 ANXA2 EIF4A2 NUCB2 MPO RPL5 B2M TSPO MYL6 MS4A3 PDCD4 MYL9 MZT2B RPSA ARPC3 ITM2B GSTM3 AIF1 RPS21 SDF2L1 CST7

Column: mmc4.xlsx-RUNX1c_positive-Unnamed_1
Caption: genes (Figure S2C). However, the actual RUNX1-ETO-responsive gene expression program was different (Figure 3A; **Data S3**)  Data S3. Comparison of Genes with Differential Expression Response to the Level of RUNX1-ETO in RUNX1C+ and RUNX1C− Cells, Related to Figures 3E and S2E
Genes (5): DPP4 SPINK4 TMEM176B TMEM176A CYP1A1

Column: mmc4.xlsx-RUNX1c_positive-Unnamed_3
Genes (496): HYAL2 SOCS2 RFNG TJP1 IGF2R AP1B1 RBPMS NFKB2 MTMR11 TMEM176B KLHL23 JUP IGLON5 HLA-B MAML2 YPEL3 SEMA6B THRSP BCL7C MED16 ZFP36 PLD2 TNNT1 ULK1 ATP6V0C LRG1 DENND2B CTTN SNX15 H2AC18 TIMP2 SLC35F3 RHOC EVC TM4SF1 P2RX7 PGAP6 FMNL2 H2AC6 OGFR SPINK4 GPR153 MEGF8 TUBB6 IGSF8 LRP1 GRTP1 CCL3L3 TEK RCAN2 TNRC18 MAPK3 CETP GIPC1 TGFB1I1 H1-2 HSPB8 DNALI1 MED25 TSTD1 BAD MAP1LC3A FCGRT MARK4 ACSF2 SOD2 SNAPC2 C1orf115 CDKN1A CAPN12 NOTCH3 CREB3L1 DPP4 CCDC106 RPS2 PLEKHG2 TYMP IFIT3 APOE ADAMTS9 DENND1C LURAP1 SPATA2L DOCK6 NR1H2 IRF2BP1 TMEM134 MINK1 ARMCX2 CACNA1H SOX7 TAX1BP3 RRAS TFPI2 EPHX1 ST6GAL1 MAGED2 BCL6 DPYSL4 ECM1 PRR12 NRBP2 TRPM4 UBTD1 HSF1 SLC27A1 RSPH9 NCKAP5L UCHL1 ITGA5 KLK13 COL6A1 SHF MAP2K2 SPSB3 GAA TAGLN3 GSN GADD45G TMEM176A C19orf38 PLCD3 GIMAP8 RHBDD2 ANXA2 MVP CIC SEMA6C UCKL1 CDC34 EPN1 PLXNA3 MXD4 ZNF219 SLC7A10 CCL3L1 MXRA8 LTBR RGN PLEKHB1 HLA-C EGR2 ICAM2 ID3 SPOCD1 NUMA1 KREMEN2 TGFBR2 AP2A1 CD81 PINK1 LRP10 PGLS CXCL10 SFN TSR3 PLOD1 GPX4 MYO1C NR4A1 PLIN5 DBN1 HSPB1 SGSH MARCKSL1 TBC1D16 CORO1B EEF2 MYO7A TBC1D8 FOSL2 IFI16 ARHGEF15 FOXP4 VASN KREMEN1 GAD1 FCGR1A TJP2 PRKAR1B PCDHGB6 SPTAN1 RGS12 GJA5 AGPAT2 MYOF FBLIM1 AEBP1 RELB PLTP SLC5A10 SERPINB9 CDC42BPB CPTP PKN1 CD79B ECHDC3 ZSWIM4 ZNF580 DLGAP4 RASSF8 SLC44A2 EPS8 SMARCD3 ACVRL1 TIPE3 BMF FAM89B ASMTL SMARCA1 IFI35 RSPO4 ZG16B COL6A2 ENC1 ISG15 BEX2 ISG20 KRT18 MGRN1 NATD1 ARVCF ASAP3 CACFD1 NPDC1 RASIP1 FAM222B DIPK1B MFAP2 GUK1 C3orf18 ZNF593 PIK3IP1 OAS3 RUNX1T1 KLC2 FLNB SPTBN1 CD109 EGR1 PIP5K1C MIIP SHC2 BAIAP3 TMEM45B NLRP1 TUBB4A NDRG1 PCDHGB7 LAMB2 AMIGO2 AP2A2 TESK2 EHD2 ARSD VAMP5 ZNF358 STUB1 JUN CTSC PPP2R5B RNF213 SIDT2 CADM4 SLC26A11 BRSK1 DCHS1 PALM CLPP NPTX1 ACADVL SPARC HLX PTPRF FAM171A2 VIM ASPG GNG11 TUSC3 COL9A2 TWIST1 DNAJB5 HMG20B RAVER1 C2orf66 SERTAD1 IFIT1 ATP9A LGALS3BP CD99 TMEM234 LDOC1 LIN7B MX1 BCAM ACTA2 RNASEK PLVAP PLCD1 TUBB3 GRIK5 GBP2 LGALS3 NOTCH1 PIM3 ZNF581 SYNGR1 TLE5 EBI3 NECAP2 APBA3 GPR32 SGK1 CYP2S1 CLIP3 CLDN7 FLT1 CPAMD8 ERG H2BC5 NUDT16L1 LRRC8A TNFSF12 PTPRU PDGFRA PROCR SYNPO AKAP12 PLXNB2 ITGA9 TMEM120A SASH1 KCTD17 PML IFIT2 CASS4 CRYM NECTIN2 GRN TRIOBP SLC25A23 MAP4K2 CPT1C CH25H RIGI CEACAM1 SLC9A1 VAT1 AHRR TMEM74B APOD FLT4 SERPING1 PCED1B HELZ2 MAP4 ATG2A FAM131A RGL1 LRP4 NBL1 ALKBH7 RNASE4 PNPLA2 BIRC7 CD83 GADD45GIP1 MAPK13 ATN1 UBXN6 CERS4 OASL PHLDB1 KDM6B PDE1B SEMA4B PLEKHA4 MVB12A STRN4 OAS1 GNG12 GIMAP4 TMIGD2 MAP3K11 WFDC1 IRF7 PLCG1 OAS2 KLHDC8B C8orf58 NUCB1 NACAD UBALD1 HSPG2 KIAA0040 TRIM16 TMEM115 OPTN MSRA HOMER3 CLSTN1 PITPNM1 COL1A2 MMRN2 PXDN CTNNA1 ACVR1B PPP1R14A H2BC12 LLGL1 FKBP8 TAGLN ICAM1 WDR13 PLSCR3 AXL PTPRS SHANK3 GLDC CD37 TMEM178A FZD7 AHR GNB2 PLD3 CTSB RAB35 COL27A1 NOS3 DLK1 BEX3 HLA-E LYPLA2 LRRN3 MFGE8 FABP3 MAPK8IP3 IL27RA PHLDA1 TCEA3 MAP1S GRINA TRIM22 BCL6B IFI27 NCK2 CES4A STMN3 P2RX4 QPCT RCAN3 ARHGDIA TSPAN7 MNMIP1 FGD5 ACTG1 MEGF6 KLHL3 PPDPF LMF1 NEO1 PAFAH1B3 SHE DMPK TAMALIN CCDC85A ATF5 REXO1 SPATS2L MDK SHISA5 MRAP2 UNC13B KDELR1 HIP1R NRN1 VGF RAB5C SPINT1 SAT2 CYP1A1 CSTB TEAD2 ZYX COLQ PRAME HIF3A DAPK1 LPIN3 IFI6 ITGAV ULBP2 LEFTY2 GDF3 VPS9D1 PLA2G4C

Column: mmc4.xlsx-RUNX1c_positive-Unnamed_5
Genes (394): HBB CNRIP1 EEIG2 HMGB1 DEK H1-3 SMIM10 CENPQ MCM8 CD300A RUMY2 PIGW RNASEH2B MYB CEP15 ECT2 PLA2G3 CEP152 PTTG1 DCLRE1A ZNF90 ATAD5 ATP10D H1-5 BNIP3 GEN1 PLA2G4A ASNS LSM5 LGALS12 MPC1 MND1 CNIH1 GLMN TTK H2AC14 ZNF93 TMSB15A ACYP1 ZNF273 BORA SULF2 GOLT1B DHFR IL18RAP TIMM17A APOBEC3B EAF2 SKA2 WT1 CKS2 KIT H2BC9 HMMR MORN2 DHRS9 DLGAP5 AP5M1 DBF4 COQ3 MS4A2 NUSAP1 CETN3 OSM CD52 C1orf162 DEFA4 IL4 C5orf34 CTSG XRCC4 POLQ DYNLT5 PMS1 UQCRB ALOX5AP PTPN22 RIDA AP1S2 STAR CD38 CDC25C SLA H4C5 ID2 CCDC136 H4C3 ZNF675 ITGA4 ASPM ADAMTS3 KIF14 ENPP3 PRG2 RGS5 PLK4 E2F8 IFT25 CENPA PFDN6 MRPS18C ZNF683 DSN1 SEC61G CAPG ZNF302 AQP3 CEP55 NAE1 ESCO2 SLC31A2 HPGDS GPAT3 MSMO1 PLA2G4B SGO2 HSPE1 KRT72 DEPDC1B CALB2 SLCO4C1 JCHAIN CHAC2 RFESD CKLF DEPDC1 HMGB3 CHEK1 GATM PPIH HMGCS1 DNA2 FRA10AC1 RRM2 CRLS1 BUB1B OMA1 S100A8 POLE2 DDIAS ZBED8 IGFBP7 IGFBP5 H2BC17 CCDC18 RUMY1 CARHSP1 UGGT2 FANCL RNASE3 SPINK2 SPIN4 OPN3 COMMD7 PRIM2 NCAPG FBXO43 HBD LPXN SGO1 ZWINT CCNA2 GYPB GINS4 CKAP2L NDC1 SPC25 POC1B-GALNT4 ZNHIT6 ZFP36L2 DSCC1 RMI1 AIF1 CDK1 RUMY3 AURKA KRT1 S100A12 CAMK1 HSPA4L SPP1 LST1 FANCB NDUFA5 TPRKB ADCY7 JAZF1 ZGRF1 INSIG2 GPR34 LRRCC1 TCN1 MGST1 BRCA1 HPGD UBE2T TPM1 NUF2 ZNF138 SLC48A1 DEPDC4 PARPBP ARHGAP11A C20orf203 CCNA1 UQCRHL DIPK2A MS4A6A GPR65 RAD54L PSAT1 ZNF92 ZNF239 CLC EXO1 ERH CENPE ZNF695 ZNF107 AK6 CCDC15 TTC32 ACAT2 KIF18A RBPJ METTL21A IDI1 CDC7 PFDN4 H2AC12 CYP1B1 SLCO5A1 APOC2 ZNF563 CENPH KIF15 CEP70 ZNF69 SNRPG CST7 CD200R1L HCST SMC2 PRIM1 TMEM156 RMI2 H4C2 TOP2A PSMG1 RNASE2 UGT1A6 SMC4 NEIL3 ITGAM COMMD8 SLF1 SNRPE ANKRD18B H3C7 PTX3 BUB1 MTFR2 BLM NDFIP2 SKA3 CENPI ZNF85 C11orf21 NFYB HELLS ITGB3BP MTBP B3GNT5 GDPD1 ZNF680 TUBA4A CENPF GZMB CYCS METTL5 RHEBL1 TDRD9 OTULIN CPA3 GAPT HGF H1-4 MEIOB CDC45 MAD2L1 ADCYAP1 CMC1 RAD51AP1 FANCI CENPK ZBED11 CXCL2 MS4A3 S100A9 FABP5 HDC C12orf60 L2HGDH LMO4 EEF1E1 IL9R KNTC1 ZBED5 TGDS RFXAP RUMY4 SASS6 H4C1 DIAPH3 MNS1 YEATS4 RFC3 FBXO4 IMMP1L SKA1 G2E3 HAT1 MCEMP1 MIX23 ACTR6 RFC4 MPHOSPH6 KIF20B DUSP10 GPR85 CLEC11A PPM1K HPF1 CXCL3 SFR1 GAR1 OIP5 PLAC8 ZNF730 FST SUGT1 CATSPER1 MED31 LIF WDHD1 LMNB1 TNFSF10 GGH CENPW CKAP2 CDKN3 DMC1 RPL22L1 H2AZ1 RPS18 ZNF804A LYZ CENPU HP CCNE2 H2BC14 CYP11A1 PCNA TFRC HEMGN MAGOHB CCNI2 RBIS C4orf46 MYL4 TASL RFX8 PRF1 CR1 HMGN5 KIF11 EXOSC8 EMB IL13 NDC80 PBK DNAH14 NKG7 RACGAP1 GYPE LSM3 CCDC169 RPA3 GCSAML GYPA ZDHHC13 EFHC2 HBG1 XRCC2
